Gene lists read by software from the paper's tables and supplementary files (Rummagene). Names were converted to human gene symbols, whatever the organism studied; row order is not kept.

Genes (58): ACTB ARID1B ATM B2M BCL2 BCL7A BCR BTG1 BTG2 CARD11 CD79B CDH23 CREBBP CSMD3 DCHS1 DNAH5 DNAH9 DST DTX1 DUSP2 EBF1 EP300 EZH2 FAT4 FOXO1 GNA13 H1-2 H1-4 HLA-B IRF8 KLF2 KLHL6 KMT2C KMT2D LRP1B MEF2B MYC MYD88 PCLO PDGFRB PIK3CD PIM1 PRDM1 PRKDC RET SGK1 SOCS1 STAT3 SYNE1 TBL1XR1 TET2 TNFRSF14 TP53 TTN TYK2 USP6 ZFHX3 ZFHX4
Column: BLOODA_ADV-2026-020504-mmc3.xlsx-baseline_SI-Gene-wise_linear_regression_analyses_for_association_between_baseline_SI_and_mutation_status_binary_unmutated_vs_mutated; BLOODA_ADV-2026-020504-mmc3.xlsx-relative_SI_at_iPET-Gene-wise_linear_regression_analyses_for_association_between_relative_SI_at_iPET_and_mutation_status_binary_unmutated_vs_mutated

Paper: PMC13546907
